Paper: PMC5568602
Source: Rummagene, which extracts columns of genes from supplementary tables. Genes are given as human symbols even where the study used another organism, and not in the table's order.

Column: 12938_2017_356_MOESM5_ESM.docx-0-Gene
Caption: and malignant lung samples, filtering parameters were still less stringent: CV is maintained in 1**5**  Additional file 5. Best candidate RGs for normal lung tissues according to Fig. 6a and ranked by CV. They were obtained with CV < 15% and minimum counted reads of 10,000. Transcript_id: human transcript identifiers in ENSEMBL database
Genes (25): ACTN1 ALDH2 ALDOA ANXA11 ARPP19 ATP5F1A BSG CHP1 EIF3L HNRNPA1 HP1BP3 KPNA4 LEPROT LRPAP1 NACA OAZ1 RAB11A RAB5B RACK1 RPL14 RPL15 SERINC3 SKP1 SLC25A3 SUMO2

Column: 12938_2017_356_MOESM6_ESM.docx-0-Gene
Caption: and 20% and the minimum counted reads was set to 7500 and 10,000 (Fig. **6**)  Additional file 6. Best candidate RGs for normal and malignant lung samples according to Fig. 6b, ranked by CV. They were obtained with CV < 20% and minimum counted reads of 10,000. Transcript_id: human transcript identifiers in ENSEMBL database
Genes (24): ACTN1 ARPC5 ATP5F1A ATP5MC2 BZW1 CAPZA2 CHP1 ESYT2 GNAI3 ICMT LRPAP1 NUDT3 NUDT4 RAP1B RBM23 RPL14 RPL7L1 SF3B1 SLC25A3 SPRING1 SSR3 TMEM127 TMOD3 ZNF207

Column: 12938_2017_Article_356.nxml--Gene
Caption: and lung adenocarcinoma are the more variant instances analyzed in this work since only **7**  Best candidate RGs for normal normal lung and lung adenocarcinoma according to Fig. 5c and ranked by CVHNRNPA1P54EPN1AGO3LRRC57SDHCPCSK7SMAD2CNKSR3SPPL2ASLC35E3USP8C15orf40ZNF26ZNF556CHST12PEX26TRIM72YIPF4MDM2ZNF426RPS6KA5
Genes (20): AGO3 C15orf40 CHST12 CNKSR3 EPN1 LRRC57 MDM2 PCSK7 PEX26 RPS6KA5 SDHC SLC35E3 SMAD2 SPPL2A TRIM72 USP8 YIPF4 ZNF26 ZNF426 ZNF556
